Source: Rummagene, which extracts columns of genes from supplementary tables. Genes are given as human symbols even where the study used another organism, and not in the table's order.

Genes (10): FOLR3, CD44, AKAP13, AXL, AKAP12, SETBP1, SLC22A1, PIK3R2, PDGFRA, SON
Column: IJPH-45-346.nxml--Gene
Caption: any pathogenic mutation. Nevertheless, we identified polymorphisms in related genes, some of listed in **Table 4**  Identified polymorphism in this studyAKAP12SETBP1FOLR3PIK3R2CD44AXLAKAP13SLC22A1PDGFRASON

Paper: PMC4851749
